Paper: PMC12719592
Source: Rummagene, which extracts columns of genes from supplementary tables. Genes are given as human symbols even where the study used another organism, and not in the table's order.

Column: jcav17p0032s1.xlsx-Table_S2-Regulator
Genes (485): ABCC1 ABCC5 ABHD12 ACADSB ACO1 ACOT1 ACSF2 ACSL1 ACSL3 ACSL4 ACVR1B ADAM23 ADAMTS13 ADIPOQ AEBP2 AGPAT3 AGPS AHCY AIFM2 AKR1C1 AKR1C2 AKR1C3 AKT1S1 ALB ALDH3A2 ALOX12 ALOX12B ALOX15 ALOX15B ALOX5 ALOXE3 AMN ANGPTL7 ANO6 AQP3 AQP5 AQP8 AR ARF6 ARRDC3 ASAH2 ASNS ATF2 ATF3 ATF4 ATG13 ATG16L1 ATG3 ATG4D ATG5 ATG7 ATM ATP5MC3 ATP6V1G2 AURKA BACH1 BAP1 BCAT2 BECN1 BEX1 BID BMAL1 BNIP3 BRD2 BRD3 BRD4 BRD7 BRDT BRPF1 CA9 CAMKK2 CAPG CARS1 CAV1 CBS CCDC6 CD44 CD82 CDC25A CDCA3 CDH1 CDKN1A CDKN2A CDO1 CEBPG CFL1 CGAS CHAC1 CHMP1A CHMP5 CHMP6 CHP1 CIRBP CISD1 CISD2 CISD3 CLTRN COPZ1 COX4I2 CP CPEB1 CREB1 CREB3 CREB5 CS CTSB CXCL2 CYB5R1 CYBB CYGB CYP4F8 DAZAP1 DCAF7 DDIT3 DDIT4 DDR2 DECR1 DHODH DLD DNAJB6 DPEP1 DPP4 DRD4 DRD5 DUOX1 DUOX2 DUSP1 ECH1 EGFR EGLN2 EGR1 EIF2AK4 EIF2S1 ELAVL1 ELOVL5 EMC2 ENO3 ENPP2 EPAS1 ETV4 EZH2 FABP4 FADS1 FADS2 FANCD2 FAR1 FBXW7 FGF21 FH FLT3 FNDC5 FOXO4 FTH1 FTL FTMT FURIN FXN FZD7 G6PD GABARAPL1 GABARAPL2 GABPB1 GALNT14 GCH1 GCLC GDF15 GJA1 GLRX5 GLS2 GOT1 GPAT4 GPT2 GPX2 GPX4 GRIA3 GSK3B GSTM1 GSTZ1 HAMP HAVCR1 HBA1 HCAR1 HDDC3 HELLS HERPUD1 HIC1 HIF1A HILPDA HMGB1 HMOX1 HNF4A HRAS HSD17B11 HSF1 HSPA5 HSPB1 IDH1 IDH2 IDO1 IFNA1 IFNA10 IFNA13 IFNA14 IFNA16 IFNA17 IFNA2 IFNA21 IFNA4 IFNA5 IFNA6 IFNA7 IFNA8 IFNG IL1B IL33 IL6 INTS2 IREB2 ISCU JDP2 JUN KDM3B KDM4A KDM5A KDM5C KDM6B KEAP1 KIF20A KLF2 KLHDC3 KLHL24 KMT2D KRAS LAMP2 LCE2C LCN2 LGMN LIFR LIG3 LONP1 LPCAT3 LPIN1 LURAP1L LYRM1 MAFG MAP1LC3A MAP3K11 MAP3K14 MAP3K5 MAPK1 MAPK14 MAPK3 MAPK8 MAPK9 MAPKAP1 MARCHF5 MDM2 MDM4 MEF2C METTL14 MFN2 MGST1 MIB1 MIB2 MICU1 MIOX MLLT1 MLST8 MMD MPC1 MS4A15 MT1G MT3 MTCH1 MTDH MTF1 MTOR MUC1 MYB MYCN NCF2 NCOA3 NCOA4 NDRG1 NEDD4 NEDD4L NF2 NFE2L2 NFS1 NGB NNMT NOS2 NOX1 NOX3 NOX4 NOX5 NQO1 NR1D1 NR1D2 NR4A1 NR5A2 NRAS NT5DC2 NUPR1 OSBPL9 OTUB1 OXSR1 P4HB PANX1 PANX2 PAQR3 PARK7 PARP1 PARP10 PARP11 PARP12 PARP14 PARP15 PARP16 PARP2 PARP3 PARP4 PARP6 PARP8 PARP9 PCK2 PDK4 PDSS2 PEBP1 PEDS1 PEX10 PEX12 PEX2 PEX3 PEX6 PGD PGRMC1 PHF21A PHKG2 PIEZO1 PIK3CA PIR PLA2G6 PLIN2 PLIN4 PML POM121L12 POR PPARA PPARD PPARG PPP1R13L PRDX1 PRDX6 PRKAA1 PRKAA2 PRKCA PROK2 PROM2 PRR5 PSAT1 PTEN PTGS2 PTPN18 PTPN6 QSOX1 RARRES2 RB1 RBMS1 RELA RGS4 RICTOR RIPK1 RPL8 RPTOR RRM2 SAT1 SCD SCP2 SELENOI SELENOS SENP1 SESN2 SETD1B SIAH2 SIRT1 SIRT2 SIRT3 SIRT6 SLC11A2 SLC16A1 SLC1A4 SLC1A5 SLC25A28 SLC2A1 SLC2A12 SLC2A14 SLC2A3 SLC2A6 SLC2A8 SLC38A1 SLC39A14 SLC39A7 SLC3A2 SLC40A1 SLC7A11 SLC7A5 SMAD7 SMG9 SMPD1 SNCA SNX4 SNX5 SOCS1 SOX2 SP1 SQSTM1 SRC SREBF1 SREBF2 SRSF9 SRXN1 STAT3 STEAP3 STING1 STK11 STMN1 SUV39H1 TAFAZZIN TBK1 TERT TF TFAM TFAP2A TFAP2C TFR2 TFRC TGFB1 TGFBR1 TIMM9 TIMP1 TLR4 TMBIM4 TMSB4X TMSB4Y TNFAIP3 TOR2A TP53 TP63 TRIB2 TRIB3 TRIM21 TRIM26 TRIM46 TSC1 TSC22D3 TTPA TUBE1 TXN TXNIP TXNRD1 TYRO3 UBC ULK1 ULK2 USP11 USP35 USP7 VCP VDAC2 VDR VEGFA VLDLR WIPI1 WIPI2 WWTR1 XBP1 YAP1 YTHDC2 YWHAE YY1AP1 ZEB1 ZFP36 ZFP69B ZNF419

Column: jcav17p0032s1.xlsx-Table_S3-Genes
Genes (362): ABCC1 ABCC5 ACADSB ACSL1 ACSL3 ACSL4 ACVR1B ADAM23 ADAMTS13 ADIPOQ AGPAT3 AGPS AHCY AKR1C1 AKR1C3 ALB ALDH3A2 ALOX12 ALOX12B ALOX15 ALOX15B ALOX5 ALOXE3 AMN ANGPTL7 AQP3 AQP5 AQP8 AR ARF6 ASNS ATF2 ATF3 ATF4 ATG16L1 ATG3 ATG5 ATG7 ATM ATP6V1G2 AURKA BACH1 BAP1 BCAT2 BECN1 BEX1 BID BMAL1 BNIP3 BRD2 BRD3 BRD4 BRD7 BRDT BRPF1 CA9 CAMKK2 CAPG CAV1 CCDC6 CD44 CD82 CDC25A CDCA3 CDH1 CDKN1A CDKN2A CDO1 CEBPG CFL1 CHAC1 CHMP5 CHMP6 CIRBP COPZ1 CP CPEB1 CREB1 CREB3 CS CTSB CXCL2 CYB5R1 CYBB CYP4F8 DAZAP1 DDIT3 DDIT4 DDR2 DECR1 DHODH DLD DNAJB6 DPEP1 DPP4 DRD4 DRD5 DUOX1 DUOX2 DUSP1 EGFR EGR1 EIF2S1 ELAVL1 ELOVL5 ENO3 ENPP2 EPAS1 ETV4 EZH2 FABP4 FADS2 FBXW7 FGF21 FH FLT3 FTH1 FTL FURIN FXN FZD7 G6PD GABARAPL1 GABARAPL2 GALNT14 GCH1 GCLC GDF15 GJA1 GLRX5 GLS2 GOT1 GPX2 GPX4 GRIA3 GSK3B GSTZ1 HAMP HELLS HERPUD1 HIC1 HIF1A HMGB1 HMOX1 HNF4A HRAS HSD17B11 HSF1 HSPA5 IDH1 IDH2 IFNA10 IFNA14 IFNA16 IFNA17 IFNA2 IFNA21 IFNA4 IFNA5 IFNA7 IFNA8 IFNG IL1B IL33 IL6 ISCU JUN KEAP1 KIF20A KLF2 KLHDC3 KLHL24 KRAS LAMP2 LCN2 LGMN LIFR LIG3 LONP1 LPIN1 LYRM1 MAP3K11 MAP3K14 MAP3K5 MAPK1 MAPK14 MAPK3 MAPK8 MAPK9 MAPKAP1 MDM2 MDM4 MEF2C MFN2 MLLT1 MMD MT1G MT3 MTCH1 MTDH MTF1 MUC1 MYB MYCN NCF2 NCOA3 NCOA4 NDRG1 NEDD4 NEDD4L NF2 NFE2L2 NFS1 NGB NOX1 NOX3 NOX4 NOX5 NQO1 NR1D2 NR4A1 NR5A2 NRAS NT5DC2 NUPR1 OSBPL9 OXSR1 P4HB PANX1 PAQR3 PARK7 PARP1 PARP11 PARP12 PARP16 PARP2 PARP3 PARP4 PARP6 PARP8 PCK2 PDK4 PDSS2 PEBP1 PEX10 PEX12 PEX3 PEX6 PGRMC1 PHF21A PHKG2 PIK3CA PIR PLA2G6 PML POR PPARA PPARD PPARG PPP1R13L PRDX1 PRDX6 PRKAA1 PRKAA2 PRKCA PRR5 PSAT1 PTEN PTGS2 PTPN18 PTPN6 RARRES2 RB1 RBMS1 RELA RGS4 RIPK1 RPL8 RRM2 SAT1 SCD SCP2 SETD1B SIAH2 SIRT1 SIRT2 SIRT3 SIRT6 SLC11A2 SLC16A1 SLC1A4 SLC1A5 SLC25A28 SLC2A1 SLC2A6 SLC2A8 SLC38A1 SLC39A14 SLC39A7 SLC3A2 SLC7A11 SLC7A5 SMAD7 SMPD1 SNCA SNX4 SNX5 SOCS1 SOX2 SP1 SQSTM1 SRC SREBF1 SREBF2 STAT3 STEAP3 STK11 STMN1 SUV39H1 TBK1 TERT TF TFAM TFAP2A TFAP2C TFR2 TFRC TGFB1 TGFBR1 TIMM9 TIMP1 TLR4 TMBIM4 TMSB4Y TNFAIP3 TP53 TRIB2 TRIB3 TRIM26 TRIM46 TSC1 TSC22D3 TTPA TXN TXNIP TXNRD1 TYRO3 UBC ULK1 ULK2 USP11 USP7 VCP VDAC2 VDR VEGFA VLDLR WIPI1 WIPI2 WWTR1 XBP1 YAP1

Column: jcav17p0032s1.xlsx-Table_S7-Unnamed_0
Genes (217): ABCC1 ABCC5 ACADSB ACSL1 ACSL3 ACSL4 ACVR1B ADIPOQ AHCY AKR1C1 AKR1C3 ALDH3A2 AMN ANGPTL7 AQP8 ARF6 ASNS ATG5 ATG7 AURKA BACH1 BAP1 BCAT2 BECN1 BEX1 BID BMAL1 BRD7 CA9 CAV1 CCDC6 CD44 CD82 CDC25A CDCA3 CDKN1A CEBPG CFL1 CHAC1 CHMP6 CIRBP CP CPEB1 CREB1 CS CTSB CXCL2 DAZAP1 DDIT3 DDIT4 DECR1 DHODH DNAJB6 DPEP1 DPP4 DUOX2 DUSP1 EGFR EIF2S1 ELAVL1 ELOVL5 ENPP2 EPAS1 ETV4 EZH2 FABP4 FADS2 FBXW7 FH FTH1 FXN G6PD GABARAPL1 GABARAPL2 GALNT14 GCLC GDF15 GLRX5 GLS2 GOT1 GPX2 GSK3B GSTZ1 HELLS HERPUD1 HIF1A HMGB1 HMOX1 HSD17B11 HSF1 HSPA5 IDH2 IFNG IL1B IL33 IL6 ISCU KEAP1 KIF20A KLF2 KRAS LAMP2 LCN2 LGMN LIFR LIG3 LONP1 LPIN1 LYRM1 MAP3K11 MAP3K14 MAPK3 MAPK8 MDM2 MEF2C MFN2 MMD MT1G MT3 MTDH MTF1 MUC1 NCF2 NCOA4 NDRG1 NEDD4 NEDD4L NFS1 NOX3 NOX4 NQO1 NR5A2 NRAS NT5DC2 NUPR1 P4HB PANX1 PAQR3 PARK7 PARP1 PARP12 PARP2 PARP8 PCK2 PDK4 PDSS2 PEBP1 PEX12 PEX3 PIK3CA PIR PML PPARA PPARD PPARG PPP1R13L PRDX1 PRDX6 PRKAA2 PRKCA PSAT1 PTEN PTGS2 PTPN18 PTPN6 RARRES2 RB1 RGS4 RIPK1 RRM2 SCD SCP2 SIRT3 SIRT6 SLC11A2 SLC1A4 SLC1A5 SLC2A1 SLC2A8 SLC39A14 SLC3A2 SLC7A11 SLC7A5 SMAD7 SMPD1 SNX4 SREBF2 STMN1 SUV39H1 TBK1 TFAM TFAP2A TFAP2C TFRC TGFB1 TGFBR1 TIMM9 TIMP1 TLR4 TMBIM4 TMSB4Y TRIB2 TRIB3 TSC1 TSC22D3 TTPA TXN TXNIP TYRO3 VCP VDAC2 VDR VEGFA VLDLR WIPI1 WIPI2 YAP1

Column: jcav17p0032s1.xlsx-Table_S8-Genes
Genes (19): AQP8 CDKN1A ETV4 GDF15 GOT1 HSD17B11 NEDD4 NOX4 NR5A2 PANX1 PRDX6 SCD SLC7A5 SMPD1 TIMP1 TRIB3 TSC22D3 VDR YAP1

Column: jcav17p0032s1.xlsx-Table_S9-mRNA; jcav17p0032s1.xlsx-Table_S12-Gene
Genes (5): AQP8 NOX4 NR5A2 SCD TIMP1

Column: jcav17p0032s1.xlsx-Table_S11-Gene
Genes (6): AQP8 GAPDH NOX4 NR5A2 SCD TIMP1
